Paper: PMC9520476
Gene lists read by software from the paper's tables and supplementary files (Rummagene). Names were converted to human gene symbols, whatever the organism studied; row order is not kept.

Column: fimmu-13-953530.nxml--Unnamed_0
Caption: regulation and signal transduction revealed by structural biology studies conducted over the past decade (**Table 1**)  Summary of structural studies of NLRsNLRC4NLRP3NLRP1NOD2NLRP9
Genes (5): NLRC4, NLRP1, NLRP3, NLRP9, NOD2
